Paper: PMC11436778
Gene lists read by software from the paper's tables and supplementary files (Rummagene). Names were converted to human gene symbols, whatever the organism studied; row order is not kept.

Column: 41598_2024_Article_73726.nxml-Table_3-Gene
Genes (8): EDN2, EDN1, MC5R, GAL, S1PR4, ADCYAP1, GAPDH, IAPP
